Paper: PMC13813887
Source: Rummagene, which extracts columns of genes from supplementary tables. Genes are given as human symbols even where the study used another organism, and not in the table's order.

Column: mmc4.csv--Unnamed_1
Genes (1563): DARS1, TTN, DDRGK1, BTD, SAR1A, PMPCB, KRT1, RPS10, HSPA1A, SMPD1, LITAF, AEBP1, RPS2, MGAM, GBA1, F2, DDX17, VAT1, WARS1, PSMC4, LYN, ENO1, PLPBP, GSPT1, ACSL3, EZR, EPRS1, FN1, SELENOT, RHOT1, LIG3, IGFBP6, ADD3, HSD17B11, MAN2A1, PYGB, RPA1, DTD1, GALC, NAGK, PDGFC, MYL3, ITIH4, TJP1, H2AZ2, EIF5A2, SRSF7, IMPA1, RPL23, GMPPB, ACADSB, UNC45A, CD47, IL4, NUMA1, SDHA, TMX3, EXTL1, STAT1, CYBRD1, RPL37A, DHX15, MMP7, TM7SF2, GSTA1, TNFSF13, ESD, TAC4, CTSZ, ABCB6, PIP, DPYSL2, NIBAN2, ANK3, HSPG2, PSMD1, ARMC10, OGN, PCBP1, RUNDC1, DLD, PROS1, DNAJB11, ETFA, CCT2, NAXE, C2, SELENBP1, HDGF, RPSA, F5, PPFIBP1, CETN2, SDK1, SNX2, GNAQ, MAT2A, KLK11, SEC23A, PSME1, ATP1B1, MAP3K10, UCHL1, CKM, PEPD, RAB18, F13A1, LSM12, MAPK3, EIF3B, IFI27, ECPAS, MYO1C, NSF, TUBA4A, GNB1, MCM2, MDH2, PDCD6, CES2, CDCP1, SDF4, CAPZB, CMPK1, SCCPDH, MASP2, C1GALT1C1, SEMA4B, FETUB, LFNG, THBS1, MACROH2A2, ARHGDIA, CLU, QSOX1, RAB8B, HERC4, ACO1, CTH, C1R, PGK1, CSTA, ANXA11, ERLIN2, ST6GAL1, VEGFA, DCXR, SUMF1, EIF4A1, LPO, BCAP31, AP2M1, MUC15, LIFR, TLR2, UXS1, CYRIB, PPP2R1A, CALR, MANF, AP2A2, FOLR2, TXNDC12, ILK, CFAP58, PTBP2, PSMA7, COL6A2, PM20D1, PRRC1, LTA4H, UBE2O, STK26, CD5L, NUTF2, HNRNPA2B1, MTHFD1, KRT7, SSR4, HNRNPA3, TRIM28, MYL11, RAB10, GOLGA3, CHID1, CLN5, LAMC1, PABPC1, MYL6, PIP4K2B, TKFC, H1-0, FASN, CTNNA1, RHEB, CAPNS1, NEGR1, AKAP12, ADK, TXNDC5, MATR3, RPL10, CST6, RHOG, GALNT12, CRTAP, IARS1, PHB1, RPL30, PRDX4, GLOD4, TTPA, CDC42, CDH6, P2RX7, RPS8, ACO2, DLAT, TUBB, MGAT1, FUT7, GOLM1, RTN3, GLO1, FABP5, SF3B3, ASB6, PRKAR2B, CDC50A, NUCB1, ADPGK, LMNA, NELL2, SF3B1, UGP2, LRG1, STEAP4, TTYH2, PLG, RPS3, RHOA, TGOLN2, TBC1D24, OLA1, PSMC3, KRT80, FBLN5, SERPINC1, ATP6V1A, SRP68, TBCD, ARL1, PSMC2, CYSRT1, PSMB6, SERPINH1, POC1B, COLGALT1, TPR, ACAP2, CUL2, PA2G4, CNPY2, MANEA, MAPK13, PLIN3, TRA2B, ENG, FLNA, IQGAP1, TIMP2, NCSTN, AUP1, RARS1, GLG1, NID1, SERPINB1, CYB5R3, IDE, MYH11, DCAF7, CALU, SLC25A5, EIF6, TMT1A, PRMT1, ATP2B4, GK, DCHS1, EIF2S1, EEF1A1, PRDX1, ALDH1A2, TTC38, ANXA7, YJU2B, CALML5, KRT78, CHIT1, SERPIND1, SND1, BPNT2, GIPC2, NUP210L, CHRDL2, PAM, COPS7A, TGFB3, PRNP, RAC1, HNRNPC, GRB2, RAB8A, DDR1, EIF1B, SERPINA6, ELOB, NRAS, CAPN1, NOP58, COL12A1, H1-5, HNRNPH3, SH3BGRL2, ARPC2, RAB7A, SNRPG, GARS1, IDS, PLCB3, ARHGDIB, TXNRD1, ARPC5, STXBP1, FBL, GNA13, PTPRF, ACTN1, NAPG, RPN2, RPS21, PRPF8, RPL3, NPDC1, PLBD2, ASAP2, RUVBL1, ADAMTS1, CRYM, COPB2, FKBP4, HNRNPA0, LSS, SERPINF1, TPPP3, MUC1, NUCLEOLIN, ALCAM, TIMP3, LYPLA1, TP53BP1, VNN2, TOMM40, ATP2B2, CCL28, FAM20A, RTN4, ASS1, PAICS, TKT, CCN2, MIEN1, COL6A3, RPS20, RPL18, HNRNPU, SOD3, ATP5F1B, SH3YL1, YWHAZ, B2M, FH, DYNC1I2, RTCB, ENTPD6, ATL3, DSC2, PSMB2, AHCYL1, GMFB, CARHSP1, TXNL1, MFAP4, ATRN, CHMP5, PPIA, SNRPD1, SSR1, PCMT1, TSN, OTUB1, WDR1, PROM2, HBB, SEPTIN10, PRPSAP2, COL1A1, FABP3, AP2B1, FRZB, DDX19A, UBE2V1, VPS4B, CSF1R, ACSL1, BMP1, FXR1, PAPLN, SMU1, ITIH1, CLIC4, SPP1, ATP1A1, LDLR, RAB15, ALDOA, COPA, DBNL, ALDH6A1, RPL15, CLIC1, CIRBP, MYH10, VASN, HSD17B4, CFB, STXBP2, EIF3M, SUMF2, DCTN1, TOR1A, STARD5, STX7, CLINT1, ATP13A3, CSN2, SLAIN2, STIP1, RPLP2, PSMB3, ANXA6, APOM, B4GALNT1, FUBP1, CANT1, H1-4, EPCAM, RRM1, PTBP1, RNMT, DYNC1H1, AIDA, LTBP4, RAN, NONO, MCF2L, MSI2, SLC3A2, PROZ, IQGAP2, RPS24, PARP1, DDAH1, STOM, CFL1, MCFD2, PKM, DYNC1LI1, CD109, LAMB1, LZIC, PTP4A2, PDHB, PSMD2, NSDHL, LTF, VAMP2, PCBD1, MSN, C7, PPP1CA, EXOC5, MUC20, PSMD11, P3H4, YWHAQ, VAPA, GPT2, AK1, HSP90B1, PRKAR1A, PGAM1, TPM2, SREK1, CPNE1, VIT, XPNPEP1, ATIC, GFUS, TOM1, EXT2, PRPF19, RPS3A, IDH1, GPX3, C6, PPA1, EIF4A2, SDCBP, LAMB2, ACTR1B, AIF1L, MYO1D, ILF3, C1QB, TNPO1, SNRPA, SLC39A8, PSMA6, DNAJC13, CRBN, PLOD3, MYL12B, SEL1L, SERPINA5, YARS1, PCBP2, FAM3C, YWHAB, BLVRB, CDADC1, DSG2, BSG, HNRNPH1, KRT18, LIPG, PCLO, TOR4A, LSM3, IGL, PTK7, LUC7L2, EIF2S3B, GSTK1, H1-10, PCNA, CSTF2, DPYSL3, DNASE2, FGA, VCP, STC1, UBE2D2, ACAT1, CD82, RPL10A, RAB35, HMGCS1, ASPH, SNX6, IGFBP7, UAP1L1, SDHB, PCYOX1, SLK, SF3A1, ITIH2, HIBCH, VDAC2, UBA3, RPL24, DNAJA2, KYAT3, ACTL6A, RAB2A, ATP6V1B2, NUDC, CSRP1, RAP1GDS1, ATP6AP1, RAB1B, NPM1, DHRS3, RTCA, ACTN4, DES, CYP2U1, SEMA4D, SARS1, DPP7, FTH1, CARM1, PGLS, SERPINA11, SPCS3, CAPZA1, SERPINA3, GSN, SDF2, GFPT1, JCHAIN, S100A1, C8A, CNP, STRN, AARS1, SULF2, LIPA, FUCA1, SCN2A, AP1B1, PSMA2, C8B, SPART, HSPA12B, SELL, TUBB4A, CSN3, PSMC1, PALS1, SLC25A24, BLVRA, TTC23, TAGLN2, RCC1, PABPC4, PLS1, LPL, CAPZA2, SLPI, PPP2R2A, SERPINA1, SERPINF2, PAFAH1B1, AIMP1, SULT1C4, PCYT2, KPNB1, PRADC1, HEXA, ENPP5, HAS1, ENO3, OLFML3, RARRES1, EFNA1, EFEMP2, H6PD, ALDH18A1, PRCP, IDUA, CTSC, LMNB2, CD9, NID2, ALDH9A1, PFKM, SORT1, DXO, ADAM10, HSPA8, UCHL3, FAP, HSPA13, HP1BP3, PITPNA, CAP1, TGFBI, ACP1, NEU2, IST1, PSME2, GTF2I, HNRNPD, APOB, CCT7, TIE1, S100A12, RALA, CNDP2, ISOC1, VDAC1, AGR2, NENF, ATP5F1A, TXNDC17, SLC6A14, FURIN, RAB1A, PDIA3, HPX, POLR2H, TYMP, RPS6, PSAP, RAB3A, GNAI3, TPM1, CTSV, KNG1, GDI1, RPL8, AIFM1, PSMD3, THBS4, HYOU1, IGF2BP2, PPT1, ALDH1A1, PLCH1, EEF1D, SFPQ, TXN, TSPAN14, C1QC, HNRNPL, HLTF, MED16, DDX4, PDCD10, GALE, PRKCSH, APOH, CP, GPLD1, DDX1, HSP90AB1, RAB4A, CPXM2, GDI2, CPD, G6PD, GAPDH, CSN1S1, SH3BGRL, PSMA4, PRDX5, ANKRD13A, MLEC, GSR, DAZAP1, LMAN1, GLTP, CPQ, KHSRP, WBP2, DBI, ALDH7A1, VSIG10L, SLC38A10, SCGB1A1, GLIPR2, HEXB, TNXB, MBTPS1, PSMA3, DNASE1L1, RNASE4, VCAN, SEPTIN11, ERP44, CTPS2, GOT1, COPS4, FAT2, RPS7, VWF, RPS9, EIF3D, MYLK, GLB1, SLC25A11, MAPK1, AGPAT1, PRELP, UTRN, PGRMC2, BET1, CTSS, DEFB1, PDXK, HNRNPF, ERAP2, ARL4A, LALBA, SAR1B, VTN, SORCS2, FKBP3, AAMDC, MARCKS, HSP90AA1, SMC1A, AGA, PLTP, STX3, CTSF, RBMX, RPS26, NSFL1C, RDX, F13B, RAP1B, MMP19, COL14A1, GSTA4, MCM6, ARCN1, LARS1, JUP, GUCY1A2, CLCA1, MAN1A2, PEBP1, SEC14L2, CFI, GUCY1A1, SERPINA10, ERO1A, LCP1, BPNT1, EMILIN1, RAP1A, H2BC21, SDC2, IGFBP2, PSMD7, SNRPD2, CHMP4B, HSPA9, CIDEA, RCN3, SPON1, ST3GAL1, GC, KRT16, SF3B6, CPSF7, PRKAR2A, SARNP, RAB11A, RRAS2, ACACA, ABCB7, FNDC3A, STK3, SRI, DAB2, LCN2, HPN, TKTL2, EIF3C, GNAI2, NANS, PFDN5, ANXA3, FKBP2, ACACB, PDIA6, STAT3, MAP1S, PPP5C, MYH9, GALNT2, SEPTIN2, VAMP8, DHDH, PFN2, SMARCC2, A1BG, CANX, OPA1, PDLIM1, CTSB, NPTN, VNN1, AGER, F12, SPTBN1, PPID, APEX1, ST6GAL2, LMAN2, ILF2, SRSF5, QARS1, RRAS, LYZ, PRPF4, SNAP23, ISYNA1, YES1, EFTUD2, EFEMP1, FGG, ANKFY1, PUF60, AMBP, TRAF2, DPP4, CMTR1, SLC5A1, LMNB1, HPRT1, NME2, ADO, RPL7A, SCD, CRYL1, NDST1, CAPN7, CPN1, RBP2, APP, MACROH2A1, ACSS2, TPM4, FBP1, FLNC, CUTA, PRDX6, DLST, PIGR, LAMA2, CYFIP1, RALY, RPL13, DCTN2, TCN2, SPESP1, POFUT2, HS6ST1, EPHA7, UPF1, ACTA2, LY96, HUWE1, IGFBP5, APOE, AKAP9, NME1, SGSH, TGFB2, VWA1, VIM, TTYH3, GRN, SAE1, TGFBR3, RAB5C, EIF4H, HNRNPA1, DSC1, TPI1, NUCB2, SAMM50, GANAB, FAH, MSH6, RAD21, INMT, AKR7L, CLEC3B, EIF3J, TPRG1L, SEMA7A, NIT2, ACTR3, SET, GPX4, SH3BGRL3, NNT, DDX42, AZGP1, YWHAE, CSAD, EWSR1, STMN1, FERMT2, EIF3F, FKBP8, TF, PRSS8, TUFM, CFAP46, RALB, RPS11, TUBB4B, EGFR, ADAM15, CHI3L1, DDX3Y, PSMA1, SSBP1, RPL9, HAPLN3, ELAVL1, MCM3, SLC16A1, SFRP2, UBE2K, PLBD1, ATP6V0A1, KRAS, LAP3, GNS, MYO6, CTSL, DDOST, ITM2B, NTN1, A2ML1, ADGRG1, HSPA5, GAA, QSOX2, NAGA, CMAS, SLC34A2, RCN2, CFD, APOA1, PGM1, PTPRD, AIFM2, ANXA1, PON1, ARF4, CAD, GGH, SYTL1, HDGFL3, SERPING1, RPL14, PPP3CB, CCT8, CXCL10, CAB39L, POFUT4, RHOC, IDH2, SEC22B, NT5E, DDX39B, C5, AFP, LGALS1, ACTR1A, EMD, SOD1, STRAP, TPGS2, MOGS, NCKAP5, PARG, PLEC, CPSF6, FAM20C, HNRNPM, PRKAG1, GLUL, DNM2, PFKL, ACSL6, IMMT, HPSE, ST6GALNAC2, TAX1BP3, GLA, CD81, AHNAK, PSMB5, FLNB, CCN1, F10, CFH, YBX2, GPI, NAXD, RNASET2, MVP, SKP1, SERPINI1, ANGPTL4, GALNT7, LCAT, PLXNB3, DYNC1LI2, LUM, RAB3D, TPP1, PGD, TYK2, PDHA1, NPC2, FARSA, TRIP12, ECM1, TMEM63A, TRAP1, PACSIN2, GALM, BCAM, SERPINB6, CRMP1, ZNF770, CCT5, SRP54, SPON2, HDHD2, MCCC1, DBN1, F9, ALB, IGFBP3, ARF6, TLN1, EIF4A3, TOR1AIP2, SMPDL3B, MDH1, ERP29, ANKRD17, PLXDC2, EPB41L2, CDH1, FLOT2, RPS14, RPL27A, TCN1, NME3, CPN2, BTN1A1, SPTAN1, TFRC, FBLN7, ACADM, EEF1G, EFHD1, RAB21, PMM2, RAB5A, FGB, MOB1B, PLA2G7, KPNA4, TTR, DHX9, KPLCE, LDHB, TM9SF2, FCAMR, ATP2A2, TOLLIP, C3, HAGH, DSP, CS, APOD, KRT73, CTNNB1, HSPD1, SIAE, TKTL1, CBX1, DSG1, RAB6A, NDUFS1, UBTD1, CHPF2, ANXA5, PPM1B, RUVBL2, APOC3, RPL13A, ITGB1, SUCLG2, SYNCRIP, LAMP2, AOC3, RPL22, SMS, HSPA2, APPL1, HSPB1, HNRNPAB, B4GALT1, SLC25A23, CRISPLD2, TMOD3, PSMC5, CKB, NDUFS2, SART3, ALDH1A3, JMJD8, RPS5, DCN, TWF1, RPS19, RPS4X, RRBP1, DSC3, COPS6, TSG101, RPL7, H2AC8, OSGEP, A2M, ATP5F1C, G6PC1, AHSG, ACSL4, ABCG2, DSTN, CYCS, FTL, KRT8, GPSM1, EFCAB14, TOP2B, CLTC, COPB1, ARL8B, PABPN1, B4GAT1, LAMB3, ITIH3, MINPP1, NPW, FUCA2, NAA15, SIL1, NUP54, GLRX3, NAPA, NSD3, CAPN5, CRISP3, ACTB, MMP2, CTBP1, FKBP1A, MAMDC4, HARS1, PLXNB2, SNRNP200, ALDH2, SYTL4, PPIB, ST6GALNAC1, SOD2, CST3, CLSTN1, LDHA, STPG4, AFG3L2, NTN4, RPL4, PSMA5, LONP1, CRP, S100G, ASAH1, CSE1L, USP5, PLIN2, CAND1, GMPPA, LRP1, ALYREF, SERPINB10, CTSD, CTTN, STAT5A, C1RL, SUN2, UGGT1, COL3A1, VPS13C, PRPS2, RPS25, RPS13, AGRN, FAF2, DNAJC11, FGFBP1, DDAH2, MAN2B1, CNBD2, DECR1, ADH5, SERPINB13, FCGBP, RBP4, LOXL4, LARGE2, PIK3IP1, ACTBL2, ARG1, LGALS3, WDR5, CCT6A, GNAS, CREG1, NUDT5, VPS35, ANP32A, ECM2, DCTPP1, FIBIN, PHB2, C1S, ACOT13, LGMN, NOP56, SUMO2, CCT3, NPEPPS, RPN1, GNA11, KYNU, IKBKB, CRK, GNB2, RPS16, ACYP2, P4HA1, SERPINA7, HDLBP, TCP1, IGFALS, ARRDC1, RAB5B, CD63, NELFCD, MYOC, IL1RAP, HNRNPH2, TMEM59, CD44, DDX6, ANP32E, SAA1, PKP1, MECP2, SF3B2, GUSB, FBLN1, HNRNPK, LRRC10B, NEDD8, EEFSEC, PITPNB, LGALS3BP, PPM1F, ALDH4A1, TMED10, UBB, HS3ST1, PROCR, RACK1, MAN2C1, CMBL, RAB14, THOP1, TALDO1, YKT6, TGM2, NHERF1, PSMD4, FLOT1, TMBIM1, TPT1, RAB25, ANXA2, EIF3A, SMC3, EPS15L1, VPS26A, DDB1, PROM1, HEBP1, SEPTIN7, CAVIN1, EIF4E, KRIT1, MPI, UBA1, PFDN4, RBM39, LRRC57, EEF1B2, ABHD5, AGT, RPL5, SPG11, PYGL, TARS1, SMCHD1, ST6GALNAC3, CLEC11A, OS9, CCT4, TMED7, PSMB4, CKAP4, CHMP2A, HTRA1, ATP6AP2, MTCH2, COL6A1, EIF3L, SPATS2L, CACNA2D1, HSPA4, CAT, PARK7, TMED9, PTP4A1, IFI30, CUL3, CPB2, PDCD6IP, SDC4, SUPT16H, KIF5B, MASP1, TLN2, TAGLN, MANBA, PDIA4, ABHD14B, APOA4, KARS1, SEMA3C, ACLY, ST13, MYH7, GNPTG, BPIFA2, RP2, VCL, PRXL2A, CD14, LAMA4, CCDC25, FKBP11, CHMP6, PCOLCE, USP9X, GMDS, GALNS, FSCN1, RPS15A, C4BPA, SNX18, ADAM9, BCHE, PAK2, PDCD4, HMGB1, CRYZ, MAN1A1, DNAJC3, NDRG2, SNX30, AIP, KLKB1, VARS1, PGM5, PDXP, AVEN, GOLIM4, EEF2, MYO1B, PSAT1, PROC, CA2, COL4A1, ELMOD2, GALNT1, ALAD, LASP1, ALDH3A2, AFM, GNPDA2, CSNK2B, CTSA, PSMB1, CCL16, CAB39, B3GAT3, GSS, C9, PSMB7, PLOD1, ALDOC, GPRC5C, SPCS2, COMT, LAMP1, LSM14A, KRT33B, COPS8, MST1, KIAA0319L, TSLIG3A, VDAC3, KRT24, HHIPL2, PYCR3, HINT1, HK1, APRT, CES3, FLG2, EPS15, KYAT1, IPO5, XPO1, HSPA6, RAP2C, S100A9, EPS8L2, PLD3, CD36, LSM14B, SRPRA, EIF4G2, SHMT2, ANXA4, DAG1, ACTR2, MMUT, APLP2, CTNND1, CPNE3, ERAP1, TWF2, BROX, TMEM263, AHCY, APOA2, HADHA, HNRNPR, GM2A, PFN1, YWHAG, TXNDC16, P4HB, TM9SF4, NASP
